Paper: PMC3708901
Gene lists read by software from the paper's tables and supplementary files (Rummagene). Names were converted to human gene symbols, whatever the organism studied; row order is not kept.

Column: pone.0068730.s001.pdf-0-Cytokine; pone.0068730.s001.pdf-1-Cytokine
Caption: four cytokines (IL-2, IL-5, IL-17 and GM-CSF) presented detection below 50% of the samples (**File S1**)  Figure S1, Frequency of cytokine detection in the multiplex assay (N=60 patients). Table S1, Number of samples detected. Comparison among HIV and non-HIV patients. Table S2, Number of samples detected. Comparison among survivors and nonsurvivors. Table S3, Microbiology of HIV/AIDS and non-HIV septic patients. Table S4, Frequency of organ dysfunction according to Sequential Organ Failure Assessment (SOFA) score for HIV/AIDS and non-HIV septic shock patients at the first day after the diagnosis of sepsis (p=NS for all of the comparisons).(PDF)  Click here for additional data file
Genes (10): CCL2, IL10, IL13, IL17A, IL2, IL4, IL5, IL6, IL7, TNF
